Source: Rummagene, which extracts columns of genes from supplementary tables. Genes are given as human symbols even where the study used another organism, and not in the table's order.

Genes (22): ALDH1A1 CA12 CALD1 CD44 CEACAM5 COL1A2 DSC3 ERBB2 FN1 FOXA1 KRT14 KRT15 KRT5 KRT6B LUM MLPH MT-CO2 PGR POSTN RPL5 SERPINA5 THBS2
Column: crc-24-0287.nxml-Table_1-Gene_symbol

Genes (21): ALDH1A1 CA12 CALD1 CD44 CEACAM5 COL1A2 DSC3 ERBB2 FN1 FOXA1 KRT14 KRT15 KRT5 KRT6B LUM MLPH MT-CO2 POSTN RPL5 SERPINA5 THBS2
Column: crc-24-0287_supplementary_data_table_t2_suppst2.xlsx-Overlap_to_Genomics-Gene_Symbol; crc-24-0287_supplementary_data_table_t3_suppst3.xlsx-Overlap_to_Genomics-Gene_Symbol; crc-24-0287_supplementary_data_table_t4_suppst4.xlsx-Overlap_with_Genomics-Gene_Symbol

Genes (28): ABHD10 ACOT13 ATG5 ATP1B1 CCDC25 CELF2 DDX1 EHD1 HPRT1 LAMTOR2 LZIC MAGOH MRPL58 NDUFB7 NDUFS2 NLN PABPC4 PC PLEKHA6 PPIE PRNP PSMB5 PSMC6 PSMD14 PTGR1 SERPINB5 SLC22A23 UBXN6
Column: crc-24-0287_supplementary_data_table_t3_suppst3.xlsx-ExperimentalExpressionAnalysis-Unnamed_12

Genes (33): ACTG1 BORCS7 CDC6 CREBBP DYNC1I2 EIF3J EIF4EBP1 FOXK2 GNG10 GON7 HCFC1 HDLBP JPT1 LARP1 LSM5 MAPK1IP1L MZT2B NAGLU NPM3 NRGN PBDC1 POLR2M PPP1R11 PPP1R12A PSMD6 PTEN SNX5 SP1 SS18 TFG TMSB10 TMSB4X YWHAH
Column: crc-24-0287_supplementary_data_table_t3_suppst3.xlsx-ExperimentalExpressionAnalysis-Unnamed_17

Genes (7): EPB41L3 FNTA GPRC5A ILK ITGA6 SCPEP1 SORBS1
Column: crc-24-0287_supplementary_data_table_t4_suppst4.xlsx-DifferentialExpressionAnalysis-Unnamed_13

Genes (59): AKT1 AKT2 ALB ANK1 ARHGAP1 ARPC4 ATF4 CBR1 CPNE1 CRYL1 DCXR EGFR EIF2AK3 EIF3E EIF4A1 EIF4E EIF6 EPB42 EPS8L1 ETFB F8A3 FABP3 GFUS GLDC GRB2 HADHB HBM HK1 HNMT HSPA5 HSPB1 ILF2 ILF3 KRAS LAMA2 MAPK1 MDH2 MTOR PCBP1 PDIA6 PHB1 PHB2 PIGR PIK3CA PPAT PPP2R5D PTEN RPL27A RPL3 RPS2 RPS28 RPS3A RPS9 SEPTIN2 SERPINB6 SPTB TUFM VCP XRCC5
Column: crc-24-0287_supplementary_data_table_t5_suppst5.xlsx-Processed_Data-Unnamed_1

Paper: PMC11755405
